Paper: PMC4264199
Gene lists read by software from the paper's tables and supplementary files (Rummagene). Names were converted to human gene symbols, whatever the organism studied; row order is not kept.

Column: ijms-15-20846-s001.pdf-0-J11
Caption: The interaction between the DPP-IV enzyme and deca-peptides spanning the entire α-lactalbumin sequence (**Table S1**)  Click here for additional data file
Genes (7): KRT1 KRT10 KRT3 KRT4 KRT5 KRT7 KRT9
